Paper: PMC11421329
Source: Rummagene, which extracts columns of genes from supplementary tables. Genes are given as human symbols even where the study used another organism, and not in the table's order.

Column: mmc1.docx-0-Gene
Genes (46): AKT1 STK11 POLD1 MSH2 SDHA MET CDH1 POLE CHEK2 GALNT12 ERBB2 PTEN APC CYP2D6 MSH6 NF1 SDHC CTNNB1 PDGFRA PMS2 KIT MLH1 TP53 PTCH1 ARID1A KRAS RNF43 BRCA1 DPYD BRAF BMPR1A MUTYH UGT1A1 NRAS SDHD ATM EPCAM BLM SMAD4 BRCA2 GREM1 HRAS PMS1 EGFR SDHB PIK3CA

Column: mmc1.docx-3-Gene
Genes (23): STK11 ERBB2 ARID1A BRAF POLD1 KRAS MUTYH CTNNB1 MET AKT1 PTEN NF1 PMS1 BLM NRAS PTCH1 TP53 POLE EGFR PIK3CA RNF43 PDGFRA KIT
